Source: Rummagene, which extracts columns of genes from supplementary tables. Genes are given as human symbols even where the study used another organism, and not in the table's order.

Genes (5): GPAT3 VLDLR EVC RGS6 GPX3
Column: main.nxml-Table_1-Gene_Symbol

Paper: PMC10869868
